Paper: PMC12748525
Source: Rummagene, which extracts columns of genes from supplementary tables. Genes are given as human symbols even where the study used another organism, and not in the table's order.

Column: BRB3-16-e71148-s011.xlsx-Sheet1-Symbol
Genes (937): PPP1R3G SYNGR2 ACD SLC30A10 CDH13 CADM1 DUS4L RPS14 HLA-DRA HLA-E CASTOR1 OMG ITGA4 HEXA SCD LHFPL3 SAMD3 CRYAB SEMA6A RPS21 GLIS3 IFI44 CCK TCF7 CST7 GUSB RPS24 MPEG1 ATP1A2 CST3 FLT1 PID1 TSPO RASL10A PCDH9 KLRC3 DHCR24 GPR132 SCD5 C1QB ARRDC4 CDH3 ZNF843 HLA-DQA1 FTL MAP2 ASPH FXYD5 RIMS2 HOXA9 RPL3 CCL5 EBF1 GRIA2 KLRC1 CD28 TENT5C PRKCH LY6E RPS12 ASCC2 HSP90AA1 IGSF10 IL11RA IL1RN FGR GLI3 ATP6V0D2 CXCR4 CASQ1 GLT1D1 KIF21A PDE4B WSCD1 SMAD7 ZBTB16 GZMA CD63 GRIK2 DNAJB4 HLA-DRB5 AQP4 GRIA1 MAP6D1 TTYH1 HEY1 EEF1B2 IQCK PGK1 FPR3 KCNMA1 HIP1 IFITM2 ID1 ATOH8 TNC ARHGEF26 RPL35 PRR7 FAS MTHFD2 RFX2 FAM20C EEF1A1 HPSE TACR1 SPON1 DOCK7 GPR183 S100B RHOB ZNF696 GRAMD2B MS4A7 ZBTB8B NFIA HOPX CD3E CLEC10A ST14 GADD45B PHLDA1 DPYD RPL10A RPS15A HAVCR2 RPL12 STAB1 MERTK CCL4 KCNJ2 CD8A PIM1 CD96 SLC11A1 SLC4A1 SERPINE2 TRIM66 SIGLEC1 EPHX2 RPL38 TGFB1 PFKFB3 SNX22 TBC1D10A TMEM123 KIF1A FXYD7 CD52 NEUROD2 PON2 CPVL CHST2 VWF FAM107A TIMP2 PTPN7 SEC14L5 GNAS IGF1 LHFPL6 DTNA SIGLEC8 TPI1 SCG3 ACTG1 BAMBI CCR4 SLC14A1 PGRMC1 C3 TSPAN14 F13A1 TNFSF15 CA12 EEF2 KIR2DL1 TAGLN3 NOX1 BCAS1 CDK18 CRLF2 ICAM2 RPS25 CD3G IGFBP7 PTN SIRT2 MAP1A RASSF4 IL15 ZCCHC24 ATP13A4 TLN2 PGAM1 RAB33A OPALIN C16orf89 LCK GRIA4 NME2 CREM CEBPG DNAJB14 HIF1A NAV3 ACSL6 GM2A KLRD1 ICOS COL12A1 LRRC8A SPRY1 HOXA5 MARCKSL1 NKG7 RPS20 NEXN TNFSF8 NPPA ZDHHC9 SPINT2 GPR84 LILRB4 ATCAY SH3PXD2B ADSS1 P2RY12 PLBD2 RPL6 TNFRSF21 S100A11 GJB1 APBB2 SGK2 GPR65 NIN CD40 PDCD1 DHCR7 FKBP5 CD74 LRRC3B CADM2 GPC5 TCF7L2 ASIC1 CXCL14 CD8B APOE TM4SF1 JUND TBC1D5 SATB1 BHLHE40 KLRC2 CD79A LAMB2 GPR75 PRLHR THBS1 ITGA1 LSR PLTP MXD1 PAQR6 MOG CD160 APOD RPS2 BAIAP2L2 C5AR1 LOX HAVCR1 RFFL CCR7 SPRED2 CCR10 ABCA1 TUBB4A PRRX1 ANLN TM9SF1 PISD GGT1 ZNF703 RPL22 RAB2A SLC39A11 SYNE3 AMOTL2 S1PR5 DPP4 PLIN2 EGLN3 LIMS2 ADAMTS4 IL2RG DOK5 DLL3 IL32 CD80 EMCN PLXDC2 FDPS DNASE2 ITM2A GFAP CPD TUBB3 COPS9 ASPA CYTH1 FABP5 P2RX7 TNS1 GAS2L1 ITGA7 BBOX1 MKI67 SOX2 MEIS1 COX6A2 TCF12 KIAA1217 FGFR3 RGR PTPRC FCGR3A TRAF4 LGALS1 PCDH15 VOPP1 PTGDS GALNT6 UTS2 EEPD1 CXCR3 TRIM25 CSPG4 SPATA7 MAL ARHGDIB CD83 NOSIP SH3BGRL ISG15 IGF2BP3 TM7SF2 ITIH5 LIMA1 METRNL OLIG2 CTSB SCG2 NDUFA1 SMIM3 SAMHD1 RNF43 CDC42EP4 DAND5 GNLY HSPB8 GPR17 ANGPTL2 TIMP3 ASAH1 GNPDA1 APOC4 MMP13 FGFBP3 CBX6 GSTM5 MOBP P2RY13 CTH CLEC12A VENTX SHC4 CLEC7A LPAR1 IL33 RPS15 KCNH8 ARSA DLL1 CD9 RPL14 DAAM2 RPS5 MCL1 TMEFF2 KNSTRN LGALS3BP RGMA GPNMB AIF1 INF2 HOXA3 CTSD CXCL16 NFIL3 PRRT2 SPOCK1 NME1 PMP2 HEPN1 TSHZ3 ADORA3 TMED3 S100A4 GPR37L1 FXYD6 SGK1 TEF CDH5 B2M CX3CR1 MS4A6A EDNRB RPS3 HGF ITGB4 RPL7 DPP7 HIPK2 RPS4X GYPC KLRF1 CSF1 COX4I1 LHX1 SOX10 LYZ EMB YAP1 TNFSF13 SPI1 DIO2 CLEC14A MEF2C CREG1 CD44 RPL11 EPAS1 FTH1 ERBB3 TAL1 RAMP1 BCL2A1 CNTNAP2 MT3 PLXNC1 MOV10L1 RPS26 SLC15A2 SLC39A12 KIR2DS4 TPD52 RPL31 SSR4 CD14 CTLA4 TMEM163 RPL23 TGFBI PSAT1 RPS19 MEST S1PR1 RPS28 SELL IFNGR1 LYVE1 AXL ABI3 CD93 PHETA1 GLUL CD86 NOS2 IL18BP CTSZ ATOX1 MAG L1CAM TREM1 RPS3A SLC1A2 MCM5 SOX6 TUBB SF3A1 ITGAM MIF ITGAX ENC1 SOX9 CD4 SERPINA3 SDF2L1 KCNJ5 MAMDC2 NHSL1 PABPC1 FBRSL1 CHCHD5 CD37 PILRA ALDOC GAP43 KCNH7 PECAM1 IKZF2 SYNGR1 NRXN1 ETS1 NEU4 ID4 BATF3 CSF1R FCER1A RYR3 STOX1 KYNU ZNF662 ZFAND5 SKAP2 CD109 CD69 EZR ISL1 DGKG LAG3 SELENBP1 ZFP36L2 VIM THBD FOXP1 CUL2 SNX1 TMEM151B PER1 CAPG A2M SRPX ZNF488 TCF4 MT1F LRP1 PHLDB1 ADAM8 CNP FAU MYO1E PLEKHH2 OLFML3 CD300LB ERMN ZNF532 KIR2DL3 KLK6 DOK3 RPL18A IL17A HLA-B DPYS MPG CD3D ADGRL4 COX8A PPP1R3C CD19 SLC2A5 SALL1 ATP1A3 ACTR3B OCLN CCL3 FERMT1 ARG2 NFKB1 SYNDIG1L TOB2 DAG1 ATP5F1E SDF4 CACNA1A SERINC5 NXPH1 AGT RPL35A CSF3R PDGFRA NDUFA6 IL4I1 ATF3 TMSB4X SBNO2 PLEKHB1 SOX8 THY1 PTPRZ1 CLDN5 GZMB HCAR2 CLDN15 SPP1 MT2A GABRB1 TNK2 MMP2 MEGF11 DOCK8 C1QC MYT1 PLPPR1 ITGAE LDHA NDRG2 RPL37A PLD3 TMEM119 POLR2F ERG APC ASTN1 ALDH1A1 VAT1 PLP1 BMPR1B VCAN IER2 MARCKS LCAT MPO RGMB GTSE1 CIB1 APBB1IP BIN1 LIX1 IL1A SGSM3 DLD NCR3 PSTPIP1 LGI3 RPL5 NACA GRM3 OLIG1 RPL13 TMEM97 LRPAP1 ABCG2 MAML2 ACACA FGFBP2 SPARC IRAG1 PSAP PTPRG ENPP6 MBP RPS17 PRF1 CXCR5 PTGS2 ST6GAL2 VIPR2 SLC4A4 MTSS1 PLEKHH1 LAPTM5 GJA1 SLAMF9 ATP1B3 CECR2 ITGA6 HSPB1 DSCAM P2RY1 RPLP1 MICAL1 GZMH GSN RTN4 PAPLN C1QA TLR2 EIF3L CD38 CLDN11 IL2RA NWD1 TIGIT LEF1 TRIL ACO2 ID3 PEBP1 VCAM1 RPLP2 ELANE SLC66A3 CRB1 RPL32 TNF MYO5A TNFRSF8 LGI2 GPR62 PLAUR IL12A RACK1 EPN2 RPS27A MAFF GPR34 SULF2 FNDC3A TOX2 RUNX3 NPC2 TNR CHRDL1 PEA15 HNMT CD244 EPHX1 SHISA4 LDHB ZEB2 PRKCQ A1BG ALDH1L1 RPS23 LYPD1 JUNB ADAMTS13 CPE ACAT2 ANK1 SLC1A1 PLBD1 KCNIP2 RPS9 JUN EMP2 GAS2L3 CYRIA FCGR1A ALDOA KLF2 ABCB1 ADRB2 HLA-DRB1 CD2 SHD IL10 BTG2 TSPAN12 SLC2A13 MAFB FAABTP GALK1 TTPA STEAP3 CCR2 PHF5A SERPINF1 SORCS2 ADGRG1 KCNJ10 LMAN2 NPM1 FOSL2 IL7R NRP1 CIITA TREM2 HLA-DMB TMED10 GDF9 ADCYAP1R1 RPS16 UQCRQ CD163 ZFP90 CBLL1 MT1X RPLP0 NFKBIA PRXL2A PLAC8 ANXA3 VTN TPT1 SLC38A7 RFTN1 COL20A1 CYBRD1 BHLHE41 CTSL GJB6 DNAJB1 ECM1 IRF8 AFAP1L2 RPS18 GBA1 DKK3 CPNE5 HEPACAM CTSE PTCHD1 SLC25A18 ICAM1 ATP1B2 RPS10 OPCML SORL1 KCNIP3 DSE LRRN1 LPL CD5 GPR37 RTKN RFX4 HIF3A NOSTRIN RPL27A UGT8 RPL39 ULK3 EFEMP1 NTRK2 GAS7 TPCN1 CTSA CD6 RPSA2 RPL37 SECTM1 FCER1G RPL13A APLP2 UQCRB ATP6V0C ZFP36 GASK1B ZFP36L1 IFITM10 DOCK2 CXADR CD27 CSF2RA EIF3E FOSB RND3 FABP3 FLT3 QKI KLRB1 TMSB10 PERP COG5 CD34 CBS TMT1A TSC22D4 RPSA FA2H COX7C EBP LRIG1 AQP6 PAX6 TYROBP CD1C MS4A1 LGR6 SLC1A3 TTYH3 NOG TCAP MRC1 FOXP3 SPARCL1 FOXD1 ABCC1 CHI3L1 SCPEP1 CHST9 COX6A1 CDHR1 CD68 FABP7 SSTR2 EVI2A NCEH1 FOS APOLD1 ANXA5 F3 PKM USP12 INAVA LMF1 DKK2 MMD2 GRN CCL2 PRDX1 CD33 CLU PTTG1 CSTB ACSBG1 IQGAP1 VPS13C VSIG4 SDC1 CYBB NAP1L1 CD7 DCN COLEC12 PHACTR3 PPP1R14A ARL4A CH25H XBP1 MLC1 GLB1

Column: BRB3-16-e71148-s007.xlsx-Sheet1-Gene; BRB3-16-e71148-s007.xlsx-Sheet1-GeneSymbol
Genes (29): NEU1 VARS2 TUBB ATF6B MICA HLA-E C2 LY6G5C HLA-B LY6G5B C4B CCHCR1 IER3 RNF5 NCR3 FLOT1 C4A PRRT1 HLA-C SKIC2 PBX2 FKBPL AGER APOM PRRC2A GPANK1 POU5F1 CYP21A2 TNF
